Paper: PMC8494348 (part 2 of 2)
Source: Rummagene, which extracts columns of genes from supplementary tables. Genes are given as human symbols even where the study used another organism, and not in the table's order.

Column: pone.0257161.s002.xlsx-D20-NOT_ext_ext-NOT_ext-Gene_Name
Genes (958): A2ML1, AARS1, AASS, ABHD1, ABHD15, ABI3BP, ABTB1, ACAD8, ACHE, ACKR5, ACP5, ACSM3, ADAMTS19, ADAMTS6, ADAMTS7, ADAMTS8, ADARB2, ADCY8, ADGRF3, ADGRG5, ADORA1, ADORA2A, AEBP1, AGR2, AJUBA, AK3, ALDH1A1, ALG5, AMDHD1, ANKLE1, ANKRD29, ANLN, ANO5, ANO7, ANPEP, ANXA9, AOC1, AP3B2, AP4B1, APEX1, APLP1, APMAP, APOBEC4, APOBR, APOE, ARFGAP3, ARHGAP21, ARHGEF19, ARHGEF37, ARHGEF4, ARID5A, ARID5B, ARK2C, ARL9, ARRDC2, ARRDC4, ASB13, ASF1B, ASNS, ASPM, ASPN, ATG4A, ATN1, ATP1B1, ATP2B3, ATP6V1C2, AURKB, AVPR1A, AXIN2, B3GALT5, B4GALNT2, B4GALNT4, BAG5, BASP1, BCAM, BCL6, BCL7A, BEND3, BICDL1, BIK, BIRC5, BMERB1, BMP7, BPIFC, BRINP2, BSPRY, BUB1, BUB1B, C1QTNF6, C1QTNF7, C1orf141, C1orf21, C22orf15, C2CD2L, C3orf18, C4BPA, CA11, CACNB3, CACNG3, CADM2, CADM4, CALHM6, CAPN8, CAPS2, CARD14, CARD19, CARD9, CARS1, CASP1, CAT, CATIP, CBLN4, CBX2, CBX7, CCDC102A, CCDC149, CCDC15, CCDC159, CCDC167, CCDC27, CCDC33, CCN6, CCNA1, CCNB1, CCNB3, CCNE1, CCNG1, CCNO, CCPG1, CD1D, CD5L, CDC25C, CDCA2, CDCA3, CDCA5, CDCA8, CDH2, CDH24, CDK2, CDK2AP1, CDK2AP2, CDK5R1, CDKN2A, CDR2, CDR2L, CEBPG, CELSR2, CEMIP2, CENPF, CENPI, CENPM, CENPN, CEP55, CEP85, CFAP126, CFAP45, CFAP73, CFAP95, CFI, CFTR, CHAF1A, CHD3, CHID1, CHRM3, CHRNA3, CHRNA5, CHTF18, CKAP2, CKB, CLCF1, CLDN10, CLDN2, CLDND2, CLEC3B, CLEC5A, CLSPN, CLSTN2, CLUH, CNPPD1, CNTFR, CNTNAP2, COL11A1, COL11A2, COL14A1, COL15A1, COL16A1, COL1A1, COL1A2, COL21A1, COL26A1, COL2A1, COL3A1, COL4A3, COL6A3, COL9A3, CPTP, CPZ, CRABP2, CREBRF, CREG1, CRYBB1, CSTA, CTHRC1, CTSK, CUEDC2, CX3CR1, CXCL6, CXCL8, CYB5A, CYB5R1, CYP11A1, CYP27C1, CYSRT1, DACH1, DACT2, DAGLA, DBF4B, DBN1, DBNDD1, DCDC2B, DCN, DCST1, DDAH2, DDIT3, DDO, DDX54, DEPDC1, DHCR7, DHH, DHTKD1, DIPK1C, DIPK2A, DKKL1, DLG4, DMC1, DNAH1, DNAI1, DNAI3, DNAJC1, DNAJC12, DNAJC17, DNMT3A, DOCK11, DOK6, DORIP1, DPYSL3, DQX1, DRAM1, DRC12, DRC5, DRC9, DTL, DTX1, E2F1, E2F2, E2F8, EBF4, EBPL, ECHDC3, ECM1, EDNRA, EDNRB, EFNA1, EFNA4, EFNB3, EFR3B, EFS, EGF, EIF2AK3, ELAPOR1, ELL2, ELOVL7, EMC9, EMID1, ENC1, ENOX1, ENTPD5, EPCIP, EPDR1, EPHA7, EPHB2, EPHX2, EPN3, EPSTI1, ERBB3, ERCC6L, ERCC6L2, ERFE, ERN1, ERRFI1, ESR1, EXO1, FADS1, FADS2, FADS3, FAM124B, FAM169A, FAM171A1, FAM181A, FAM193B, FAM234B, FAM3D, FANCD2, FAS, FBLIM1, FBLN7, FBN1, FBP1, FBXL2, FBXO5, FCAMR, FCGRT, FDX1, FERMT1, FGF1, FGF18, FGF21, FGFRL1, FHIT, FHL2, FICD, FJX1, FKBP11, FKBP9, FLACC1, FNDC1, FOSL2, FOXM1, FOXN4, FOXO1, FOXP1, FREM2, FRS3, FRZB, FTCD, FUT1, FXN, FZD2, GABRP, GAD1, GAD2, GALK1, GALNT7, GCHFR, GDF10, GDF11, GDPD2, GFRA1, GGH, GIMAP2, GINS2, GJA1, GJC1, GLB1L, GLIPR1L2, GLIS2, GLUL, GMNN, GNAI1, GNG11, GNGT1, GNMT, GPAT2, GPC1, GPC3, GPCPD1, GPER1, GPNMB, GPR137, GPR160, GPR161, GPR162, GPR62, GPR75, GPSM1, GPX3, GRB10, GREB1, GREM2, GRK5, GSTK1, GTF2I, GUCA2A, GUCY1B1, GXYLT2, H3C10, H4C3, HAP1, HCAR1, HDAC2, HDHD2, HEBP2, HEPACAM, HERPUD1, HES1, HHAT, HJURP, HMGB3, HMGN1, HNRNPA2B1, HOMER2, HOPX, HOXB5, HOXB9, HOXC4, HPCAL4, HR, HROB, HSD11B2, HSDL2, HSP90B1, HSPA12A, HSPA5, HSPG2, HTRA1, HYAL1, HYAL2, HYOU1, IER2, IGDCC3, IGFBP2, IGSF10, IGSF11, IGSF9, IHH, IL13RA1, IL18, IL25, IL6, IL6R, INHBC, INHBE, INPP5J, INTS6L, IRGC, IRS2, ISLR, ISM2, ITGA11, ITGA9, ITIH1, ITIH5, ITM2A, ITM2C, IYD, IZUMO1, JCAD, KALRN, KASH5, KCNC1, KCNJ11, KCNK16, KCNQ1, KCNS1, KCTD15, KDELR3, KERA, KIF11, KIF18B, KIF1A, KIF23, KIF26A, KIF2C, KIF5C, KIFC1, KIRREL2, KIRREL3, KIT, KITLG, KLC3, KLF5, KLF6, KLHL11, KLHL21, KLHL35, KNDC1, KY, LARGE2, LAYN, LCN2, LDB3, LDLR, LGALS3BP, LIAT1, LIMD2, LKAAEAR1, LMAN1, LMNB2, LMO2, LONRF1, LOX, LOXHD1, LPL, LRAT, LRP2, LRP8, LRRC31, LRRC52, LTF, LTK, LUM, MAGEE2, MAGT1, MAMDC2, MAN2A1, MAOA, MAPK4, MARCKSL1, MATCAP1, MBD3, MC1R, MCFD2, MCL1, MCM3, MCM5, MCOLN1, MCTP2, MED18, MELK, MEST, MET, METRN, METTL9, MFAP4, MID1, MLLT3, MLXIPL, MMD, MMP15, MMP2, MMP21, MMP23B, MMUT, MOGS, MRAS, MRO, MRPL23, MS4A7, MSANTD3, MSI1, MTA2, MTCL2, MTF1, MTFP1, MTMR14, MTMR7, MUC12, MUC3A, MUC6, MXRA5, MYADML2, MYBL2, MYBPC2, MYCN, MYDGF, MYH6, MYH7, MYL6B, MYO3A, N4BP3, NAA40, NACC1, NALF2, NANS, NCALD, NCEH1, NCF4, NCS1, NDC80, NDRG1, NDRG4, NEDD4L, NEO1, NET1, NETO2, NFASC, NFIL3, NGFR, NIPSNAP1, NKAIN1, NKD1, NLGN1, NOS1, NOSTRIN, NOTCH2, NOTCH3, NOTUM, NPNT, NPTX1, NRBP2, NRCAM, NRP2, NRXN2, NSD2, NTNG1, NUDCD2, NUF2, NUP210, NUSAP1, NXPE4, OAF, OBSL1, ODAD3, OGFOD3, OGN, OLFML2A, ONECUT1, OPRL1, OR6C76, OSBPL6, OTOA, OTOF, OVOL2, P2RX2, PACSIN1, PAMR1, PANK1, PARD6A, PARM1, PATL2, PATZ1, PBK, PCBP4, PCDH7, PCLAF, PDGFD, PDIA6, PDK4, PDLIM3, PDZD4, PGR, PHF21B, PHLDA1, PI15, PIF1, PIGR, PIK3CB, PIK3IP1, PIK3R6, PINK1, PIP, PIPOX, PKHD1L1, PKNOX1, PLA1A, PLA2G10, PLA2G2C, PLA2G2E, PLA2G3, PLA2G4A, PLA2G5, PLAC8, PLD4, PLEKHD1, PLEKHG2, PLEKHS1, PLK2, PLK4, PNLIPRP2, PNMA2, POLD4, PORCN, PPM1J, PPP1R14A, PPP1R16B, PPP1R1B, PPP1R27, PRADC1, PRAME, PRKAG3, PRKCD, PROC, PROM1, PROM2, PROX2, PRR29, PRSS53, PRTFDC1, PSD, PSD2, PSEN2, PSPH, PSRC1, PTCH1, PTGFR, PTK7, PTPN9, PTPRM, PTPRO, PTPRZ1, PXMP2, RAB20, RAB6B, RABEPK, RACGAP1, RAD54L, RAPGEF4, RASGRP3, RASSF2, RASSF4, RBBP8NL, RBP1, RDH10, RDM1, RECQL4, REXO2, RFC2, RGL2, RGL3, RGN, RGS3, RHBDD3, RHBG, RHOBTB1, RHPN1, RMND5A, RND1, RNF144B, RNF207, RNF39, RNF43, ROBO1, ROBO2, ROBO3, RORC, ROS1, RP1L1, RPE65, RPH3AL, RPL3L, RPP25, RPS6KL1, RRM2, RTN2, S100A2, SACK1D, SAMD7, SARDH, SASS6, SATB1, SAXO4, SAXO5, SCD5, SCGB1A1, SCN4B, SCNN1A, SCNN1B, SCNN1G, SCUBE1, SDF2L1, SEC11C, SEC23B, SEC61A1, SELENOK, SELENOS, SELL, SEMA3A, SEMA5B, SERPINB8, SERPINF1, SERTAD4, SESN2, SFRP1, SFRP4, SFTA2, SFTPB, SFTPD, SGK2, SGMS1, SGO1, SGPP2, SH2B2, SH3RF1, SHANK1, SHC3, SHISA2, SHISA9, SIRAL1, SLC16A1, SLC17A8, SLC17A9, SLC1A1, SLC22A2, SLC22A3, SLC25A10, SLC25A45, SLC25A5, SLC27A6, SLC29A2, SLC29A4, SLC31A1, SLC34A2, SLC35D4, SLC35F2, SLC36A1, SLC37A2, SLC39A4, SLC3A2, SLC43A1, SLC4A3, SLC4A4, SLC5A4, SLC7A10, SLC9A2, SLCO4A1, SLCO5A1, SLIT1, SLIT2, SLITRK2, SMAGP, SMIM1, SMO, SMPDL3B, SMYD2, SORD, SOX11, SOX17, SPATA32, SPATA6L, SPATC1L, SPCS2, SPDEF, SPINDOC, SPMIP6, SPON2, SPRY4, SRCIN1, SRM, SRPRA, ST6GAL2, ST6GALNAC3, ST8SIA2, STARD5, STAT3, STC1, STEAP4, STK33, STMN2, STRIP2, STX10, SUOX, SYBU, SYNE3, SYNE4, SYT17, SYT5, TAAR1, TAC4, TAS2R40, TASL, TBKBP1, TC2N, TCF7, TCF7L1, TEAD2, TEKT3, TEKT5, TGFBI, THBS2, TICRR, TLCD5, TLE2, TLE6, TMED3, TMEM139, TMEM154, TMEM171, TMEM187, TMEM205, TMEM255A, TMEM59L, TMPRSS11F, TNF, TNFRSF11A, TNFRSF19, TNFRSF25, TNIP3, TNNC1, TNNI3, TNNT1, TNNT3, TNS2, TONSL, TOP2A, TP53I13, TPX2, TRABD, TRAK2, TRANK1, TRAPPC3L, TRIM3, TRIM58, TRIM9, TRIP6, TROAP, TRPM4, TRPM8, TSHZ2, TSLIG3B, TST, TSTD1, TTC1, TTC9, TTK, TTYH3, TUBB, TUFT1, TYROBP, UAP1, UBE2C, UBE2T, UBXN10, UMODL1, UNC93A, UPB1, UPK3B, USO1, USP20, USP35, USP43, USP44, USP7, VANGL2, VASH2, VCAN, VIL1, VILL, VIPAS39, VLDLR, VPREB3, VWA3A, VWA5B1, WDR17, WDR38, WDR49, WDR6, WDR86, WFDC2, WIPF3, WNT10B, WNT2, WNT5B, WNT7A, WNT8B, WSB1, XKR8, YBX2, ZMYM4, ZNF22, ZNF311, ZNF385A, ZNF630, ZNF774, ZNF827, ZNF830, ZNRF3, ZPLD1, ZWINT

Column: pone.0257161.s004.xlsx-Tabelle1-Transcript
Caption: (Roche, Laval, PQ, Canada) according to the manufacturer’s recommendations with primers as listed in **S4 Table**  Primers utilized for real-time RT-PCR.(XLSX)  Click here for additional data file
Genes (9): BMP2, CXCL10, CXCL14, CXCL3, GABRP, GAPDH, GRIK1, PLA2G2A, PLA2G4A

Column: pone.0257161.s003.xlsx-Table_Publication-Unnamed_1
Caption: 10 genes were not present in the annotation used to align the sequencing data (**S3 Table**)  Comparison of genes expressed in equine endometrium at Days 14, 22 and 28 of pregnancy to 57 genes identified in a meta-analysis of endometrial-receptivity associated genes of human endometrium.(XLSX)  Click here for additional data file
Genes (43): ABCC3, ANXA2, ANXA4, AOX1, APOD, AQP3, ARG2, ARID5B, C1R, C4BPA, CD55, CLDN4, COMP, CP, CRABP2, DDX52, DEFB1, DKK1, DPP4, DYNLT3, EDN3, EDNRB, EFNA1, G0S2, GADD45A, GBP2, GNLY, GPX3, ID4, IDO1, IGFBP1, IL15, LAMB3, MAOA, MAP3K5, NDRG1, OLFM1, PRUNE2, S100P, SERPING1, SLC1A1, SPP1, TCN1

Column: pone.0257161.s001.xlsx-D14-D22_and_D14-D28-Gene_Name
Caption: only 55 transcripts were differentially expressed between Day 22 and Day 28 of pregnancy. **S1 Table**  Transcripts differentially expressed between samples collected at Day 14, Day 22, and Day 28 of pregnancy.(XLSX)  Click here for additional data file
Genes (381): AADAC, ABAT, ABCC5, ABHD14A, ABLIM3, ACADS, ACOT12, ACSL3, ACYP2, ADA2, ADAM23, ADAMTSL3, ADARB2, ADIPOR2, ADRA2A, ADRA2B, ADTRP, AFMID, AGPAT4, AGPAT5, AGR3, AGXT, AKAP19, ALDH3B2, AMOTL2, ANKRD23, AP1S2, APLP1, AQP2, AQP5, AQP6, ARHGAP27, ARHGDIG, ARL4A, ARL9, ARMC2, ASB13, ATL2, ATOX1, ATP1B1, ATP2A3, ATRNL1, BACH1, BAIAP3, BAMBI, BBOX1, BCKDHA, BCKDHB, BCL2L1, BCL7B, BDH1, BKGD, BLVRA, BMP2, C1orf116, C8G, CABLES1, CAMK2N1, CAND2, CASP3, CATSPERQ, CAV2, CBFB, CBLL1, CCDC15, CCL28, CD320, CDC14A, CDK8, CDKL2, CDT1, CES3, CHIT1, CHKA, CHRNA5, CHST8, CIMAP2, CLDN8, CLIC3, CMTM8, CNNM4, CNTN1, CNTNAP2, COL17A1, COLEC11, CPT2, CPTP, CRACD, CRYM, CTNS, CTTNBP2, DACT1, DDAH1, DET1, DHH, DLG1, DNAJB1, DOLPP1, DPP4, DPYSL5, DYNC1I1, ECE1, EFNA4, ELOVL3, ELOVL5, EMB, EMCN, ENDOD1, ENTREP1, EPB41L2, EPB41L5, EPM2AIP1, ETV4, EVPL, EXO5, F3, F7, FAM171A2, FAM3B, FAP, FBP1, FBXO45, FGD3, FKBP5, FLRT2, FMN2, FMO2, FMO3, FMO5, FOXO3, FOXQ1, FREM1, FRMPD3, FXYD6, GABRP, GAD2, GADD45G, GALE, GCG, GCM1, GDPD1, GEN1, GFRA2, GJA1, GNPNAT1, GPR153, GPR160, GPR62, GREB1, GREM2, GRIK1, GRPR, GSN, GSTP1, GYG1, H2AC6, HCK, HDC, HEPACAM, HEPACAM2, HGD, HHAT, HIBCH, HIGD1C, HK2, HMGB3, HNF1B, HTR1D, ICOSLG, IDH2, IGDCC3, IGDCC4, IHH, IL12RB1, IL31RA, IMP3, INF2, INHBC, INHBE, INSR, IQGAP3, ISM2, KALRN, KAT2B, KCNK13, KCNN3, KCNS3, KCNT1, KIAA0513, KIAA1217, KITLG, KLHDC7A, KLHL15, KY, LCN1, LDLRAP1, LIF, LNPK, LONRF1, LPIN2, LRCOL1, LRP1B, LRP2BP, LTA4H, LYN, MAGEE2, MAL2, MAMDC2, MAMSTR, MAPK4, MC1R, MCAT, ME2, METTL27, MICAL2, MLLT11, MMUT, MOV10L1, MOXD1, MPDZ, MPP1, MRAS, MRO, MRPL43, MXD3, MYL10, NABP1, NCAM1, NDP, NIPSNAP1, NKX3-1, NOXA1, NOXRED1, NPFFR2, NRGN, NUP62CL, ODAM, OGDHL, OLFM1, OMD, OTOR, OTUD7A, PADI6, PAMR1, PANK3, PARVB, PCBP4, PCOLCE2, PDE3A, PDIA2, PDK1, PDXK, PEA15, PGC, PGRMC1, PHLDB2, PKD1L2, PLA2G4D, PLA2G4F, PLBD1, PLIN2, PNMA3, POR, POU2AF3, PSPH, PTGFR, PTGR3, PTGS1, PTPN5, PTPRZ1, PVALB, PYROXD1, RAB3C, RALYL, RASEF, RASIP1, RASL10B, RBP1, RCBTB1, REC8, RHBDD2, RIPOR2, RNF122, RNF128, RNF180, RNFT2, ROBO3, ROBO4, RTKN2, RYR3, SALL1, SALL2, SAMD7, SAMHD1, SCIN, SCN4A, SDR16C5, SEC62, SELENOH, SHROOM1, SIRAL2, SLAIN1, SLC16A1, SLC16A11, SLC19A1, SLC19A3, SLC1A1, SLC20A2, SLC26A3, SLC26A6, SLC26A8, SLC41A2, SLC45A3, SLC67A1, SLC68A1, SLC7A11, SLC7A8, SMC6, SMCO1, SMOX, SMPDL3B, SOAT2, SOHLH1, SOX17, SPATA21, SPDEF, SPP1, SPPL2A, SQOR, ST6GAL1, ST6GALNAC1, ST6GALNAC3, STAC, STRA6, STX18, SUDS3, SYNE2, TAAR1, TAS1R3, TAX1BP3, TBC1D20, TEX35, TGFB3, TK1, TK2, TLL1, TMEFF1, TMEM161B, TMEM182, TMEM229B, TMPRSS2, TMT1A, TNFRSF4, TP53INP1, TPM1, TPM3, TRAF3, TRAF3IP2, TRIB3, TSC22D3, TTC39B, TTC7A, TTLL6, UPB1, UPK3A, UTP23, VCAN, WIPF3, WNK2, XKR6, XKR8, XRCC3, ZBTB7B, ZC4H2, ZFHX4, ZFP92, ZHX1, ZNF365, ZNF449, ZNF750, ZNF774

Column: pone.0257161.s001.xlsx-D14-D28_and_D22-D28-Gene_Name
Genes (27): ADGRG5, BUB1B, CCNB1, DENND4A, DPYS, ERCC6L, GPLD1, HJURP, HPGD, KCNK9, KIRREL3, MKI67, NDC80, PHOSPHO1, PRSS23, RAP1GAP2, SERPINB5, SESN2, TAF7L, TEX15, THY1, TMIGD2, TOP2A, UBE2C, WFDC2, XKR5, ZMAT4

Column: pone.0257161.s001.xlsx-only_D14-D28-Associated_Gene_Name
Genes (313): A4GALT, ABCA2, ABCA4, ABCC3, ABHD14B, ABLIM1, ACACB, ACBD6, ADAM15, ADAMTS7, AIDA, ALOX12B, AMOT, ANO4, ARHGAP29, ARHGAP42, ARHGEF37, ARID5B, ARMC12, ARMCX4, ARRDC2, ARSG, ASB4, ASB5, ASF1B, ASPA, ASPM, ASPSCR1, AUTS2, AWAT1, B4GALNT4, BATF3, BICDL1, BNIP3L, BRINP2, C1orf210, C3orf62, C4BPA, C7, C8orf48, CABP4, CACNA2D4, CADM1, CARD14, CCDC198, CD14, CD99L2, CDC42EP5, CDR2, CENPF, CENPM, CERS1, CES2, CFAP20, CFAP263, CFAP74, CFB, CHCT1, CHD5, CHRNB4, CIB1, CILP2, CISD1, CKAP2, CKS1B, CLK3, CMPK1, CNOT8, CORO1C, CPEB2, CRYAB, CRYBA2, CRYL1, CXCL16, CYP27C1, DCDC2, DDIT4, DDX52, DEFB1, DLGAP1, DLGAP5, DUSP26, E2F2, EDNRB, EFCAB8, EGLN3, EHF, EIF2AK3, ELMO1, ELOVL2, EME2, FAM131B, FAM184B, FAM227B, FAM234A, FAM3D, FAM81A, FARP1, FBXO6, FCHSD2, FGF1, FIBCD1, FILIP1L, FNDC3B, FREY1, FURIN, FXYD2, FYB2, FZD4, GALNT11, GARIN1A, GLCCI1, GPR152, GPR161, GPR176, GPR19, GPR39, GPT2, GRID2IP, GRK5, GZMA, H2AC11, H4C13, HAPLN4, HDAC4, HECTD2, HOMER1, HOMER2, HSF4, IFITM5, IL24, ILDR1, INSRR, ITGA9, IZUMO1R, JDP2, KANK1, KERA, KIF11, KIF18B, KIF21A, KIF23, KIF2C, KIF3C, KLHL22, LAMB3, LDLRAD4, LIPC, LMNB1, LMOD3, LMTK3, LPAR2, LPIN2, LRIG3, LYPD1, MAD2L1BP, MAP3K5, MAP7D3, MAPK8IP1, MAPT, MARCKSL1, MAST2, MBOAT2, MCF2L, MECR, MFSD11, MGMT, MGST2, MIS18A, MKNK2, MKRN2OS, MLPH, MMAB, MOB3B, MROH7, MRPS6, MSX1, MTCL1, MTHFD2, MTUS2, MYADML2, MYBPC2, MYH8, MYRIP, NAALADL2, NAGPA, NAPEPLD, NAV2, NCAPH, NDST1, NECTIN1, NELFCD, NET1, NFIC, NHSL1, NRBP2, NTMT2, NUDT16, NXN, NXPH2, P2RY2, PAPSS2, PAX2, PCCA, PCDH19, PCDHA1, PDCD4, PER1, PFKFB3, PIRT, PKHD1, PLLP, POLQ, PP2D1, PPM1H, PPM1M, PPP1R27, PRKX, PRM1, PRMT2IP, PRR5L, PRSS37, PSCA, PSD, PTP4A1, PYCARD, RAB26, RAC3, RACGAP1, RAD54B, RDM1, RGS11, RHCG, RHOBTB1, ROBO1, RPL11, RPL13, RPL29, RPL38, RPRD1B, RPS2, RPS20, RRM2, RTN4RL1, SASH1, SEMA3G, SERPING1, SFTA2, SGIP1, SGK2, SH3PXD2B, SLC28A1, SLC30A3, SLC39A8, SLC43A2, SLC5A11, SLC6A20, SLC9C1, SLCO1A2, SLFNL1, SORBS1, SOX11, SPMIP8, ST3GAL1, ST3GAL4, STC1, STK32A, TBC1D10C, TBC1D16, TBC1D9, TBKBP1, TEAD4, TET1, TEX14, TGFA, TGM7, THEMIS2, TLCD4, TLR10, TMA16, TMCO4, TMEM106C, TMEM165, TMEM25, TMEM52, TMEM86A, TNFAIP8, TOB1, TRANK1, TRAPPC3L, TRIM26, TRPV1, TSBP1, TSHZ1, TSPAN7, TTC39A, TTI1, TTLL13, TTYH2, TUBB1, UBE2T, UGCG, UNG, UXS1, VIPR1, VIT, WDR53, WDR72, WFIKKN1, WIPI1, ZFYVE21, ZMYND8, ZWINT

Column: pone.0257161.s001.xlsx-only_D14-D22-Gene_Name
Genes (144): ACSM3, ADAMTS17, ADAMTSL4, ADD3, ANKRD34B, AP3B2, BCL6, BIK, BPI, BTBD16, C1orf185, C5, CACYBP, CAP2, CATSPERE, CCDC85A, CCN6, CD74, CDC25B, CH25H, CIITA, CITED4, CLDN3, CMTM3, CNST, CPEB4, CRY2, CYB5R2, CYP27B1, CYP46A1, DAPK1, DENND3, DNAJC17, DUSP6, ECHDC3, EFCAB14, EFHC2, EFNA5, ELAVL4, EMC6, EPYC, ERN1, ETNPPL, ETV5, ETV7, FAM180B, FAM20A, FBXO41, FOXA3, FST, GCHFR, GMNC, GPR146, GPR37, GPR83, GSTK1, HLA-DMA, HSPA4L, IDS, INCENP, INSR, INTS11, ITPRIPL1, KDM1B, KIAA1755, KRT4, KSR2, L1CAM, LIF, LPIN3, LRRC31, LRRC75A, MARF1, MCL1, MEI1, MFSD2B, MICAL3, MPZL2, MST1R, MUC5AC, NCMAP, NXPE1, OBSCN, OGFOD3, P3H2, PALD1, PARD6A, PHACTR1, PHLDA2, PIP, PKNOX1, PLD1, PNOC, PPARGC1A, PPFIBP2, PPP4R4, PREX2, PRR5, PRSS8, PXN, RAB40C, RANBP17, RASAL1, RND1, RPRML, RSPH6A, S100A14, SARDH, SBSPON, SC5D, SDK1, SELPLG, SEMA5A, SERPINA10, SH3BP4, SLC1A5, SLC23A3, SLC2A1, SLC6A6, SLC7A7, SNPH, SNX7, SORL1, ST3GAL6, TAS1R1, TMEM253, TMEM89, TMEM92, TNRC6C, TP53I3, TRIM16, TRPV2, TSHZ2, TUBA4A, TVP23A, UPP1, USP43, USP7, VANGL1, WIF1, WNT5B, XPO6, ZNF618, ZNF709

Column: pone.0257161.s001.xlsx-only_D22-D28-Associated_Gene_Name
Genes (13): ANGPTL4, ARK2C, ASRGL1, BIRC5, CASP1, CLCN1, CRYAA, FBXO27, MEGF10, NCR1, QPRT, RTL9, WNT7A
